Paper: PMC7971141
Source: Rummagene, which extracts columns of genes from supplementary tables. Genes are given as human symbols even where the study used another organism, and not in the table's order.

Column: JEM_20191787_TableS5.xlsx-Supplementary_Table_5-Unnamed_1
Caption: noted that none of the classic PCa oncogenic mutations were cooccurring with LKB1 deletion (**Table S5**)  shows the frequency of coexisting mutations with LKB1 deletion among the top genes with copy number aberrations in the metastatic specimens (Armenia et al., 2018)  Click here for additional data file
Genes (47): AKIRIN2 ANKRD22 ANKRD6 AR ATAD1 BACH2 CASP8AP2 CCN4 CGA CNR1 COL1A2 COL22A1 GABRR1 GABRR2 GJA10 HTR1E KLLN LIPF LIPJ LIPK LIPM LIPN LYRM2 MAP3K7 MDN1 MUC2 MUC5B MUC6 NDRG1 NT5E OBSCN PAPSS2 PM20D2 PNRC1 PTEN RNGTT RNLS RRAGD SLA SLC35A1 SNX14 SPACA1 ST3GAL1 SYNCRIP TG UBE2J1 ZFAT
